Paper: PMC13760676
Gene lists read by software from the paper's tables and supplementary files (Rummagene). Names were converted to human gene symbols, whatever the organism studied; row order is not kept.

Column: TB-OLF-D6TB01273F-s001.pdf-0-Carbon
Genes (8): C12orf57 C2 C3 C4A C5 C6 C7 C9
